Paper: PMC10195737
Gene lists read by software from the paper's tables and supplementary files (Rummagene). Names were converted to human gene symbols, whatever the organism studied; row order is not kept.

Column: 10142_2023_1099_MOESM5_ESM.xlsx-Sheet1-Table_S3_All_287_genes_from_the_Cox_model_on_gene_level; 10142_2023_1099_MOESM5_ESM.xlsx-Sheet1-Unnamed_5; 10142_2023_1099_MOESM7_ESM.xlsx-Sheet1-Table_S5_The_beta_values_obtained_with_the_Cox_Model_of_each_individual_gene
Caption: gene matrix returned 287 significant genes p <0.01 related to risk (Tables S2 and **S3**)  Table S3: All 287 genes from the Cox model on gene expression level. (XLSX 42 kb)
Genes (184): AATF ACBD6 ADAMTSL1 ADH5 AIMP1 AIP ANKRD42 ARNT ATIC ATP5ME B4GALNT2 BCAS3 BCCIP BET1L BICD1 BOP1 CACNA2D2 CAD CAT CCAR1 CCDC134 CCDC93 CDC27 CENPV CERT1 CLCC1 COPG2 CROT DDX18 DDX51 DEPDC5 DFFB DNAJB11 DNAJC7 DPF2 DUS3L EEF2KMT ELAVL4 EXOSC7 FAM149B1 FARSA FBN2 FNDC3B FPGT-TNNI3K GART GEMIN6 GLP2R GLRX3 GRID1 GSPT1 GTF2F2 GZMM HMGCS2 HNRNPK HNRNPU HPDL HSD11B1L HSP90AA1 IFTAP ILF3 KDM1A KNOP1 LDLRAD4 LMNA LONP1 LSM10 LTBP2 MAGEF1 MAL MAP1LC3B MAP3K5 MB MBD5 MCAT MED11 METTL27 METTL9 MIX23 MMUT MON1A MRM1 MRPL12 MRPS31 MSI2 MTDH MTMR14 MTREX MTUS1 MYBBP1A MYO9A NEDD4L NLN NOB1 NOC2L NOP14 NUCLEOLIN NUS1 NUTM2G OBSCN PDE6D PFDN6 PGM2 PHAF1 PIGW PINX1 PITPNC1 POLR1A PPP1R12B PPP4R3A PRCC PROM1 PSMA2 PSMA3 PYCR3 RAB36 RABGGTB RARS1 RBM25 RCBTB2 RIN1 RNF121 ROBO2 RWDD4 SAP130 SERHL2 SIK2 SLC44A5 SLC4A1AP SLC52A1 SLMAP SMC3 SNRNP27 SOS2 SPATA31G1 SPCS2 SPIB SRA1 SRRM1 SRRM3 SRSF1 ST6GALNAC4 SVBP SYT2 TANGO6 TARS1 TBC1D20 TCOF1 TFAP4 TFB2M TMEM150C TMEM254 TMEM33 TPM4 TRIM44 TSPAN14 TTC27 UBB UBC UBE2G2 UBFD1 UBXN4 UMAD1 USP7 VEPH1 VKORC1 VPS72 WDR46 XRCC5 YBX3 YPEL5 ZC3H13 ZDHHC4 ZMPSTE24 ZNF160 ZNF211 ZNF225 ZNF235 ZNF319 ZNF611 ZNF76 ZNF776 ZNF808 ZNF836 ZNF888
